Paper: PMC11932087
Source: Rummagene, which extracts columns of genes from supplementary tables. Genes are given as human symbols even where the study used another organism, and not in the table's order.

Column: supplementary_table_2_bbaf123.xls-IBD_risket-GENE
Genes (281): CUL2, PTEN, CD44, F9, CD2, BIRC3, JUN, RALBP1, S100A9, RAC2, PRKACB, PTPN22, MST1, TLR1, FUT3, THY1, NOS2, GLI1, CCR6, NLRP3, RGS3, TFF3, DEFA5, SATB2, AIM2, EGF, CD40, ITGAM, ADAMDEC1, ICAM1, CCR5, RIPK3, MAPK3, MEFV, IGF1, BCAR1, MOCOS, IRF1, C1GALT1C1, IL27, FASN, SEL1L, MLN, CD68, KLF6, BIRC2, NR1D2, IL18, CCR7, VEGFA, SERPINE1, MIF, IL6ST, IRF8, ATG4D, DEFB1, CXCL2, LTB, XIAP, CCL2, CD14, NLRP6, DMBT1, CYLD, STAT1, MAP3K8, CSF2, SLC4A4, REG3A, SLC22A4, CEACAM6, DNMT3B, TP53, CLEC7A, FASLG, LACC1, HDAC6, IRF5, IL9, RNF186, BAHD1, ATG16L1, MYC, TNFSF11, PIK3CA, IRGM, CLEC2D, CSF1, VWF, DLG5, TREM1, LCK, PIGR, IL12B, TLR8, XBP1, IKBKG, CD19, CD101, ANK3, GUCA2A, FOXP3, ATG16L2, ZNF365, NOD2, CCL5, IHH, TAGAP, PGLYRP1, NLRX1, CDKN1A, IL12RB2, IL15, IL17F, EGFR, NKX2-3, IL21, AHR, TLR5, ERBIN, KCNN4, TLR6, TLR2, ADIPOQ, IL15RA, TLR7, TOLLIP, CDKN2A, ICOSLG, TCF7L2, IL23A, ATG7, SLC26A2, ITLN1, TNFAIP3, PUS10, MYD88, TYK2, IL10, MTOR, HAPLN1, IL2RA, CFLAR, ABCA8, TNFRSF17, MME, HMGB1, CX3CL1, ITGB1, PRDM1, DAP, TNFSF15, CA2, IL13, ECM1, FRZB, POU5F1, HORMAD2, IL6R, IL1R2, MPO, IL2, TNFRSF6B, CDKAL1, CARD9, FFAR2, NCF2, RIPK2, FCGR3B, CXCL8, TLR3, ITGB2, MUC1, CCDC122, IL17D, TLR4, HGF, DEFB4A, NLRP12, LRRK2, HLA-DRA, NOX1, JAK2, PSTPIP1, PTPRR, SLC16A1, AKT1, IRAK3, NCF4, LRP6, CLDN8, NLRP7, RUNX3, IL31RA, HMOX1, IL4, IFNA1, SRC, REG1A, TIRAP, IL13RA2, ATG4A, TNFRSF25, SLC15A4, DUOX2, IL17A, CD86, APAF1, FAS, ULK1, MUC19, IFNG, AVIL, ZAP70, OSM, IL26, PSMD4, IL10RB, MMP12, ATG5, SLC25A20, FADS2, TNF, AQP8, FFAR3, LEP, SLC2A14, CASP3, CD80, PCK1, LAMB1, CD28, ITGAX, FUT2, MUC2, CIITA, IL22, ICAM3, PSMD8, IL18RAP, NLRP1, TLR10, IL6, ITGAL, BAX, TLR9, NOD1, PTGER4, SIGIRR, CCL21, LTA, IL23R, OLFM4, FCGR3A, RNF31, LCN2, SELENBP1, GSDMB, CD4, VIM, DEFA6, IL7, PI3, GAPDH, SLC22A5, CXCR4, APC, BCL2, HNRNPA1, NLRP10, AGR2, NFKB1, ABCB1, PTCH1, IL37, PTPN2, ORMDL3, BTNL2, CRP, NELL1, SLC15A1

Column: supplementary_table_2_bbaf123.xls-AF_riskset-GENE
Genes (770): SRC, CTSB, RHOA, TP73, CYP1A2, CSF3R, KCNAB2, TNNT2, TCF7L2, HSP90AA1, SLC22A5, TNNI3, OPRL1, DHCR24, XIAP, MX1, LPL, GAP43, SYNPO2L, TLR4, MPO, MAP2K1, CDC25A, NUCB2, CCNG2, IL2RA, HSPA1A, LSS, CYP2B6, ADRA2C, MSH3, RAB40C, WIPI1, PRRX1, CYCS, IGF1, TENM4, SELP, NLRP12, HCN4, CXCL1, PHGDH, ANXA1, PRPF3, ANTXR1, PDE8A, BCL3, CPS1, PTGS1, ANGPT1, CES1, CD44, PYCARD, CDKN2A, BIRC5, ITGA9, ADRB1, PCNA, TNFRSF9, NTRK2, PLA2G4A, HSPA5, CLCNKA, ALDH1A1, APAF1, TCF7L1, CYP2C8, CRP, RBFOX1, RRM2, CFLAR, CDC42, NRP1, EGF, PRKCE, SUGP1, TYMP, GFAP, CCDC141, DCP1A, MEIS1, BCKDK, REN, DLGAP5, FOS, PPP2R2B, MAPK7, RYR2, CEP85L, ARHGEF3, UGT1A1, EDNRA, ALB, PRKCH, AGT, CCND3, FBXL19, E2F1, TTR, C3, MYL2, KCTD10, HOMER1, ASNS, HLA-F, STAR, CDCP1, SERPINE1, NACA, SMAD2, FNDC3B, TRIM55, CYP11B2, RFX4, HRAS, TNFRSF10D, BID, VWA3B, CP, BMPR2, KIF3A, ACTC1, GATA4, CYBB, PRL, OPRK1, APOE, OPRD1, FGF2, TIMP1, IGFBP2, PCSK5, EIF4E, SDHB, BTG3, COL3A1, UPB1, OSBP2, ADRA1B, CAMK2A, FADS1, TRPV1, PRKCB, ZNF385D, MMP9, PIP5K1B, SLC39A8, KLF4, BTG2, EBF1, CCL2, TMEM132D, PTK2, ATF3, KCNMA1, MYC, MDM2, PRKCA, NKX2-5, CASP7, BAD, FAXC, BCL2, KDR, TSEN15, POLK, PRDX2, CASP3, SLC9A1, LGR5, DOCK4, CYFIP2, IL13, CASP6, GSK3B, CTSL, EML6, ABCG2, HSPA8, MAML3, PER1, GALNT17, WNT11, KCNE1, IL18, AGPAT5, GRM5, RELA, APOB, GSTP1, CLCN6, RALYL, SRCAP, WDR86, AVP, GABRR1, ABCB11, SELL, ID2, NR4A1, IL6, TRIB1, CIDEB, MTHFR, SCN2A, HMGCS1, ITGAX, EPO, SULF2, GNAI1, TRIM67, MYH6, MYH7, CASP1, ATP2A2, ODC1, F5, BDH1, GCH1, NKAIN2, PPARA, OPCML, HTR4, TIMP2, VPS13B, PMVK, PRR14, CASP2, TBX3, P2RX7, FGF1, COL4A1, STAT3, RGS2, SLC2A4, SP1, RAD51B, ITPR2, KCNJ2, COPS5, ASAH1, CHD6, SCN3B, IGSF21, COL1A1, IL2, RB1, CACNA1C, BBC3, WDPCP, TP53, CPA6, SCN2B, ITGAL, GATA5, PCSK6, SCN4B, MMP1, HMGB1, SLC38A8, AGTR1, FN1, GEM, TMEM87B, EGFR, TEAD4, CTNNB1, ACYP2, CYP2E1, GDNF, KLHL1, HIF1A, IDE, RUNX1, NGF, NR1I2, KCNE5, SLC30A3, CPQ, GJA5, ITGAM, TGFBR3, CYC1, CDKN1B, TRPM5, GRK2, NAIP, IP6K2, SCN10A, BSX, CCNA2, MCL1, HTR1A, ID1, PON1, FDFT1, ACTA2, MAGI1, GNAI2, LNPK, TFPI, ICAM1, CYP21A2, PLCG1, MAPK14, KCNN3, APP, KCNH2, SCD, CNR1, BCL7C, IL1A, SLC2A3, TGFBR2, FTO, CPNE5, MYL9, ATP1A2, HPCA, DDIT3, NUPR1, USO1, KCNA5, TAC1, CYP4F2, LIPC, CTNNA2, CXCL8, ZFPM2, HTR2A, PRKCD, SCN5A, CALB1, EFNB3, SGK1, HPX, MAP3K5, NCKIPSD, SLC25A20, PITX2, SPEG, PECAM1, NCF1, SERPINA2, LMNA, PARP1, ESR1, TCF12, TRPC1, TAFA2, SYNE2, CRH, ACTN4, APOA2, RASGRF1, DRD2, GAST, SNCA, MMS19, CDK2, MTOR, ADRB2, TH, NPY, STX4, VIM, IL1RAP, GJA1, TAGLN, CASP9, TTN, CXCR4, MTR, EGR1, TRAF1, PLXNA4, CYP1A1, MYL3, CDKN1A, SLC35F1, LDLR, BTK, NFKB1, CD200, SYT10, CCNB1, E2F3, KCNJ8, MFN2, GAL, VEGFA, ELANE, VDAC1, ACER3, ITGB3, CERT1, FASLG, SPP1, SELE, GAPDH, KLHL21, PIGQ, PKM, H2AX, NR3C1, CHRM2, TNFRSF11B, MCPH1, SLC2A10, SMAD3, RBM17, GNAS, TDRD15, EIF4EBP1, EPHX1, SCN3A, ABCB1, GHSR, CALR, KCND3, FHL1, NCOA1, INHBE, SERPINA3, JUNB, MMP2, UCP1, RNF40, SAMD5, ITPK1, IKBKB, KCNJ5, LAMA1, SERPINI1, BRCA1, CCND1, DUSP8, LPAR1, DAB2IP, POC5, ZFHX3, ACSM1, MAOA, EPHX2, VIP, ARRB1, TNFSF11, NPPB, INSIG1, HERPUD1, RBM20, FABP7, PXN, RPS6KB1, HTR1B, NFKBIA, PHYH, FGB, SLC22A3, ABCC5, IL1B, TNFRSF10B, CCL3, SLC22A1, TNFSF13, HLA-DRA, IL12B, CYP1B1, LTBR, LRRC63, ACE, LGALS4, CLU, KCNQ1, NPPA, TUBA8, ZPR1, GGCX, ALK, SGCZ, CA10, NOD2, DFFA, BDNF, KCND2, ABCA12, ACE2, CYP3A4, GRHL1, HGF, CHEK2, ABCC1, BAX, ADGRV1, STAT6, CFTR, FERD3L, BAK1, DDIT4, ARRB2, CMYA5, MMP3, ACO2, SLC2A1, VAV3, SLC29A1, PDE11A, PIGA, SDHA, SIK3, ABCC4, LIF, MAPK1, CALCA, NCALD, S100A9, TRAF2, PENK, SPSB4, CASP8, LINGO2, CREM, TBX5, KNG1, MBD5, CD46, ANKRD27, ADRB3, NBN, KCNH8, CREB1, IGF1R, GABRA4, TBC1D1, TMEM135, PROC, CNPY3, AQP4, SLC8A1, CAT, MSH2, FAS, FASN, FOXO1, PRKG1, INS, PPP4C, CYP2C9, TGFB1, GAMT, TK1, EEF2, CAV1, ABCC2, LAMB1, TMEM232, IL6R, THBS1, IL10, ST8SIA2, BCL2L1, EDN2, OPRM1, SEMA5B, ABL1, CASP12, CHRNA4, KCNE4, MINK1, TNFSF10, GAS7, ADORA2A, IFNG, TNFRSF1A, SQSTM1, CRYAB, GH1, GAD1, FOSB, PHACTR1, UCHL1, RAC1, WNT8A, GCLM, ITGA1, ZNF516, KCNE2, ADORA3, GPX3, CYP2C19, KIAA1549L, GIGYF1, KIAA1755, HTR2C, DIABLO, OLR1, VWF, CKM, CDK1, F7, ABL2, APOBEC3C, SCT, SCN1B, CAV2, HMCN1, NRG1, F2, LHB, HDAC1, SSUH2, DLG2, CELSR2, GPX1, BNIP3, HSPA1L, F13A1, NOS2, F3, FGF5, CENPO, DNAH2, OXT, CYP3A5, TXN, EGR2, RBBP4, ZCCHC8, FUS, STX1B, JUN, CLMN, APOC1, CXCL5, SLC22A4, IL4, ABCA1, PARP12, NCEH1, ARHGAP24, LY96, PDGFB, ERBB2, KCNJ3, CITED2, CCN1, RNLS, SOX5, PADI3, MYH11, BIRC2, MAPK8, GSTO1, EDNRB, CSMD1, EZR, PIEZO2, ISG15, CDH4, DUSP1, NINJ1, CYP2D6, SLN, FLT1, CCL5, KAT8, G6PD, RAF1, HLA-DRB1, DEPTOR, CABIN1, LIPA, ALG9, ABCC3, SERPINB11, EDN1, IL12A, TPM1, GNB3, FGG, S100B, CSF2, SEC31B, CNTN5, CHKB, GCKR, TERF1, BRINP3, PTGS2, PLAT, PPM1H, VKORC1, CACNB2, TNF, CXCL10, AKT1, ATP1A1, LEP, HSPB1, NAE1, MYBPC3, MAPK3, SCN1A, POMC, PDE4B, MYOCD, SOD1, MAP2, CHI3L1, STARD3NL, RNF157, LDHA, TCF21, BDKRB2, ANKRD33B, CYP2C18, HSD17B12, BAG1, FAM149B1, CPNE8, SOD2, TGFB2, PLAU, LEPR, NOS3, EFNA2, CES2, ATP2B1, PPARG, VCAM1, DRD1, BAZ1B, CEBPB, NOS1, ARL5B, HS3ST4, DBH, TSC22D3, FKBP1B, MTPN, DES, MSI1, ELAVL2, SULT2A1, EFNA5, HMOX1, ARC, ADORA1, CAPN2, CCNE1, GORAB, MAP2K2, CDK4, SORCS1, HINT1, IL1RN, KCNE3, ITGB1, CD40LG, SETD1A, TP53INP1, CAPN1, ITGA2, BCL2L11, CETP, BECN1, SLC22A2, ESR2, CCN2, LDAH

Column: supplementary_table_2_bbaf123.xls-SCZ_riskset-GENE
Genes (1817): IL10, ARHGAP24, CDC42EP4, IRS1, NDUFC2-KCTD14, DOC2A, CCT3, ENPP1, RAB3C, NYAP2, METTL15, NR4A2, PYCR3, YWHAG, TRH, SIM1, PAF1, GRIA2, FAM174B, DRD5, PER3, PIK3CD, WIZ, KCNC1, FOS, CACNA1A, GABRE, MROH2A, POMT2, GABRG3, LPL, CNTN5, SDCCAG8, NMNAT2, HNRNPU, DRAXIN, ESAM, OTOS, CXCL12, BTLA, PDE4B, ACTB, CSMD1, PTGER3, COL3A1, RXRB, SLC6A5, PARD3, TRAF3, SP4, SPP2, SLC30A6, CR1, LRFN4, DKK4, PIK3CB, DNMT3A, ZNF385D, RAP2B, RBM15B, ANXA5, LDLR, CTSK, ST6GAL2, CCDC88A, AMACR, ANO4, ASTN1, CCDC122, NRXN3, ARHGAP32, BAG3, FLNA, PHF20, TP53, MUCL3, PLA2G2A, LINGO2, BAP1, GALNT16, SLC3A1, DRD4, GULP1, BAX, SLC1A7, CIT, DGKG, SYN3, DLGAP2, RERE, NQO2, GPM6A, TMEM200A, WWC1, ADCY7, RELA, FAAH, TTC33, RIPK4, RBP2, RTN4R, PPP1R9B, ADRA1A, LTA, GSTM1, ARCN1, FRMPD4, ENTPD4, ADAM15, CNTN4, PDZD8, EPHB1, CHI3L1, RGS12, ASNS, PLP1, DNER, ANO3, PRKCZ, GABRA1, FAN1, CAMK2D, RGS9, TAGLN3, HTR1F, MUSTN1, HTR4, SLC22A2, CPS1, TXNDC5, GPRASP2, ARHGEF28, CCK, RLBP1, DNAAF4, HNRNPK, ELP3, CNTNAP5, PPP3R1, EPC1, SORCS2, MTERF4, PLXNB1, MTOR, DNAH8, KCNS3, SLC17A3, SGCD, CYBB, PKP4, AKT2, IDO1, CSPG5, PAICS, DVL2, INS, MGAM, HSPA12A, LRFN5, FXR1, MTSS1, ATM, SMC5, FMR1, ZNF473, ZNF706, GDPD3, IGF2BP2, ADCY1, TRAK1, RTN4, PLAA, PENK, NEURL1, IFT172, GSK3A, SAT1, HMCN1, MSRB1, MSRA, CORT, DISC1, SPATA7, RASGRF2, ATP5PD, ATXN7, LINGO1, PDE10A, NTNG2, FASN, CHRNB2, GPBP1, HDHD2, OPRD1, MAL, PRMT7, RTKN2, PCNT, SNX31, BCAP31, KCND2, CHAT, HINT1, SLC1A3, IRS2, TTC1, CCR5, NPTN, NOS3, GAD2, CD48, ATP6V1A, SDK1, TAL1, MAPT, TNFRSF8, UQCRC1, ROCK1, SRSF1, PLCD1, CHL1, INTS4, HTR1E, AS3MT, ENKUR, FNDC4, GAS2L1, GRIK5, MXRA5, EIF3D, ALG5, GJD2, AGBL1, SEMA3D, INSIG2, BCO1, MDK, SERPINI1, MT-CO2, PDZD2, CCKAR, AFF3, MYO9B, COL21A1, CYP7B1, CYP3A5, TMEM132D, CRMP1, CHST10, GRM1, EHMT1, CRYM, GNB1, BTBD9, PIK3C3, OLIG2, NONO, GRM3, ATN1, ATP8A2, RAB3A, ACSS3, KDM3B, HSPA1B, MAPK1, FBP1, PRSS16, NLGN2, TYRP1, SELE, PPFIBP1, TNFSF11, GNAL, NUP210, POMC, NOX3, CTNND2, SST, SLC18A2, CHRM1, GMPS, SYT4, XBP1, KCNJ10, GABARAP, HTR3A, HK1, ADRA2B, ASAH1, CHRNA4, EYA1, CRYBB1, STX7, RAP1B, BACE1, DRD3, STAB1, PCBP3, RNH1, MCHR1, ADH1C, DKK3, H2AC11, DBN1, EGFR, ATP6V1B2, PIWIL2, PRL, AMPD3, HSPA9, HDAC2, CRH, FARS2, NDUFV2, GHRL, WIPI1, PNPLA2, ITPR1, NRN1, DHFR, EHF, ESR1, IMPDH2, PWWP2A, DLX1, GAP43, NBEAL2, SRR, TRPC7, ACSL6, ZKSCAN4, MMP3, TNFRSF1A, MSS51, HSD17B10, DLG3, TBXAS1, BECN1, COMMD10, AP1G2, PTBP2, SNX29, EPB41L4B, PLA2G4D, AKT3, CPNE3, PANX2, SPTBN1, CNTNAP2, NRIP1, WNT2, SCAP, ZMIZ1, RPA1, APOL1, UGT1A4, SLC12A5, ADAMTS12, GRIK4, RIMS1, SP3, SEMA3A, PTPN21, TAAR2, ENTPD6, ZNF565, CHST8, PID1, HTR5A, FOXN2, ATF7IP2, NRXN1, HPS4, SIGMAR1, HTR3D, VLDLR, TRRAP, APOE, GPC6, MEGF10, ANXA7, PAH, VAPB, TRIM26, ALDH1A2, JARID2, ZC3H13, ALDH2, VAV3, NRDC, DSEL, JUP, SLC2A1, CTNNA2, MAG, BCL2, CDYL2, NSF, CALD1, OLR1, NR3C1, C1QB, LAMA2, GOLPH3, GSTT1, PAEP, HUNK, TRAF1, RNLS, POLN, PLCB2, NOS1AP, ZBTB49, KALRN, CPLX1, ELOVL2, GNB2, GRIK3, HSPA1L, OR4C46, CFAP65, CYFIP1, GNB3, SNORC, IL2RG, PAFAH1B1, PTN, VWF, HCRT, STX12, PRKN, IL4, PI4KA, SGCZ, SLC26A6, PTK2, APOA5, SUGT1, AK1, CREBBP, YWHAZ, ROBO2, ADRA1D, ADIPOQ, GFRA2, UTS2, CNR1, PTPRZ1, ST18, TACR3, LRFN3, IL6R, ME3, MTIF2, RIMS2, NTRK2, NCOA7, DAD1, ITGB3, SORBS1, PSEN2, WDR11, NBAS, HTT, PSMD9, HMBS, CLOCK, ADRA1B, EGR3, SERPINA1, EMC2, BLOC1S1, MT-ATP6, FABP5, GABRA4, AHI1, SLC26A9, NOTCH4, GPR50, GTF3C4, IL1A, PAK1, KCNJ5, BTN3A1, COPB2, ACADSB, PAX6, YWHAH, PRDX6, SLAIN1, AP3M1, HPR, AR, TRMT2A, FGFR1, MKLN1, CA12, RCAN1, PADI2, PRMT8, NFKB1, HNRNPA2B1, MYCBP2, XKR4, GRIN2B, ULK4, STON2, HLA-DQB1, APOL4, RAPGEF6, CSNK1E, TPM3, DDX60, FEZ1, DNAJB1, PRKCE, GNAI2, GABRA3, ZFHX2, TAS2R38, PPP1R1B, HDAC3, KDM4C, EFNA2, ARVCF, C4B, IFNG, MECP2, GFRA3, SLC30A8, CMTM8, SOX10, KIAA1549, RLN3, ANKK1, FOXRED2, ADORA2A, CYP2E1, LNX1, GPC5, STT3A, TPM4, OXTR, BTAF1, CLMP, SHANK1, PCDHA3, CAPZA3, NAPG, WAC, ANXA2, GABRA6, CD226, DRD2, OPRM1, WNK3, GLUD1, PHGDH, PPP1R3F, MED15, CHST12, COL25A1, CHN2, NOTCH2, PRSS35, SETD1A, SLC2A9, PCDH12, FUT9, CYP26C1, IL13, NOS1, ITGA8, GABRB3, DGCR8, MAPK10, BTN3A2, ACOT6, ADSS2, DGKI, GABRD, SUCNR1, DMAC1, ZSWIM6, LRRK2, TCF4, LMOD3, KLF13, KMT2C, PAG1, CHRNA3, PGBD1, GPS1, NOTCH1, CRYAB, ADAMTS16, CTSC, SLC6A13, LMX1B, ENO2, HDAC9, ATP5F1B, ANK2, UGT1A3, PPARG, IRF4, BLOC1S3, INPP4B, SGSM3, TRMT9B, SLC39A8, KDR, WDR72, RGS6, PTPN5, SAP30BP, AP3D1, ATP5F1A, APOD, L1CAM, MGLL, ERG, RYR2, ICAM1, CDC42, TACR1, CNPPD1, OMG, ROBO1, ABHD6, TTR, HNRNPA0, GSPT1, EBF2, NEFL, GRIK1, SLC25A14, CLDN1, CRY1, STYK1, MC2R, KYNU, GFAP, TNRC6B, SRD5A2, JAZF1, ATCAY, SMARCC1, ATF5, TBR1, CTNND1, MSRB2, SNTB1, RORA, ERLIN1, TTC22, DHX29, CLU, SP110, OTUD7B, CAMK2B, MAP6, SDF4, KYAT3, KCND3, SYN2, CDKN2B, DLGAP1, LGR4, ENAH, ATF4, GSTZ1, FOXP2, DOCK2, IL6, BOD1, RGS10, FYN, ZBTB20, OPCML, FRK, NREP, BRAP, BSN, GHR, APOL6, NUPR1, H1-5, DBP, GPN1, HIPK3, CERCAM, MCC, CEACAM21, AANAT, MATK, CHRNA10, SLC47A2, MTHFR, KIF21A, KCNC2, PPP1CC, GSTA1, GRB2, SLAMF1, APOB, THRB, CBR1, ADGRE3, PPARD, ANKRD11, PAK2, CAMK2A, ZBTB18, TNR, GABRB2, MAP4, GRM7, HDAC1, INSIG1, NDUFS7, ABCG2, ZWINT, TCF7L2, SRSF7, HOOK1, DAGLA, FOXD3, MDH1, SLC1A1, TGFB1, EFNA5, QSOX1, ST8SIA2, SHISA5, CTXN3, MYH13, AK3, CRP, DBH, HTR2A, IMPG1, CHGB, NETO1, CSF2RB, TGM2, ACHE, ARHGAP15, PLA2G1B, ANXA1, ADORA1, IFT88, VAT1L, MYL12B, CCDC192, NDUFS5, DMPK, ZDHHC8, PI4K2B, RASD2, ABI1, CASP7, XK, VRK2, DDO, SLC17A6, CYP26B1, TDO2, FGF17, ADNP, CACNA1B, GSS, SLC6A2, RNF39, LMO1, DPP10, PCDH18, NRG3, ASTN2, MTR, SMARCA2, MAP1B, CHGA, ATG5, VPS35, DDR1, YWHAE, KIF5C, RPS19BP1, PRMT6, PTPRA, LRRN1, EPG5, CDH13, USP46, ZEB2, SYT5, ALK, AGER, MYO5B, SLC7A10, CHD3, EPB41L1, CTNNA3, SRSF6, FNIP1, PTPRT, DNMT1, HLA-DRB1, KIF13A, TEKT5, MC4R, KCNH1, FOLH1, S100B, CAMKV, LIFR, NTS, BMP7, RGS2, YEATS2, TPI1, TM9SF2, NNMT, TNXB, XRCC1, VPS39, SIRPB1, URGCP, SEMA6C, CLDN5, FGF1, AMBP, NR3C2, DIPK1A, NDUFS6, UBE2N, HS3ST3A1, RPP21, CDKN3, PDE7B, CAT, IL1R2, ADAM19, LCMT1, FAM43A, CTNNB1, SLC25A12, TKT, UHMK1, SOD2, ACVR1B, TNRC18, CCND1, VIPAS39, CKB, RELN, MPRIP, TET1, FGF14, CALN1, COG7, CGNL1, CMYA5, LMX1A, ALDH3B1, BIRC2, H3Y1, ADAMTSL3, ABCA1, ATP2A2, CAP1, EYA2, CXCL8, ATP2B2, SPATA33, TSNARE1, TAP2, POM121L2, SLC26A8, HTR6, RUNDC3B, SC5D, ZNF326, WDR1, SPRY4, ADH4, GRK2, TAGLN, PYGB, FAS, NRGN, DGCR2, KBTBD8, PPP3CB, POLR1H, SP1, POU3F2, SOD1, SLC39A10, DCDC2, NRG1, GRM2, DYM, CALM1, ELAC2, COL27A1, PLD5, HLA-DMB, PCDH20, COBLL1, CYP2C9, NLRC5, C3orf38, IL1R1, ALDH5A1, JUN, SEMA3C, CHRNA5, IL3RA, SIGLEC15, PITPNA, BRINP2, KREMEN1, DNAJC6, C1QA, ADIPOR2, PEBP1, EIF4G3, RHOBTB3, SLC24A2, STH, CP, RSL24D1, SLC12A1, GRM4, SNAP91, MCCD1, AGAP1, PRDX2, LIF, TMEM184B, IL4R, SLC35F2, PRPF3, SNAP23, CFH, ANKS1B, GABRP, ARC, RBFOX1, MPC2, TMEM200C, SNX13, COL1A2, C1QTNF3, HTR7, DNM1, MT-ND5, GPR78, DTNBP1, CHRFAM7A, DLGAP3, HSPD1, ITIH1, ZNF362, EGR1, NTNG1, GCLM, ARAP1, PKNOX2, PAWR, RENBP, KRT35, GNB1L, TTLL6, ZNF184, STX8, GRIN1, FGGY, BCL9, PGAM1, GEMIN4, EFCC1, HLA-DRB3, ABCC8, CYP3A4, RPL5, EPHA6, HDC, NUCKS1, EDIL3, CHP1, PALB2, APP, IL17A, NECTIN1, RNF40, IBTK, OSTF1, PML, EGR2, PNKD, GBP6, SLC25A3, ARHGAP31, PTPN6, GPR139, CAMK2G, ADCY9, SULT4A1, KCNMB1, CNRIP1, SNAPIN, TCERG1L, HP1BP3, BTG1, DLG4, FABP1, PFKM, NFS1, GRIN2C, SCTR, TAC1, ABCA13, KCNN3, PIP5K1B, SHANK2, KCNE1, GRK3, PSORS1C2, ADCYAP1, WNT7A, NRG4, GDI1, ZNF366, GDNF, CLEC17A, GFRA1, ATXN3, OR2K2, GABRB1, ADGRL2, SPTLC2, PCM1, OSCP1, RB1CC1, PRKAG1, USP4, SBNO1, MACIR, B3GAT1, NPY, PRKG1, CYP2C19, CDH18, PEPD, SHOX, ARID5A, ADRA2C, FRRS1L, SYN1, ADH6, TGFBR2, CHRNA7, MICB, HTR1A, SRC, RBM20, SETD2, GPR153, ZNF365, TSNAX, COX18, MAGI2, KDM2B, IL2RA, PDE4D, CALY, ELANE, MST1R, EDEM2, GRK6, NDE1, CGGBP1, SLIT3, TH, PSAP, CHRM5, MAPKAPK3, MAGOH, CTLA4, LYZL4, PCDHB11, TRAPPC3L, RNF5, SLC39A11, PREPL, EFHD2, PARP4, KLF5, TUBA1B, MYRIP, GSTO1, CSF2RA, CNDP2, TRIB1, SIRT1, LIPF, ARHGEF10, SLC6A4, SMG6, PON1, PTPRU, UNC5C, CWC22, TIMP3, PRODH, DLEU7, PRNP, CAMKMT, RBP1, GABBR1, NEK4, SCAND3, HP, H2BC11, CCSER1, GSTT2, DAO, KLF12, EEF1E1, CHRM2, CAPN10, CACNA1I, ADGRV1, FSTL1, CASP4, MCPH1, PCLO, TC2N, MAGI1, MINDY2, NFKBIL1, CASP3, VIPR2, VPS37C, PDE5A, HACD2, MFN2, DLG1, NR4A3, IL2RB, KCNJ3, ZFAND6, ADCY8, NCS1, ANGPT1, SARM1, SHISA9, GPX1, ADAMTS4, PURA, OLA1, SMAD5, INPP5A, CIART, NPY1R, CLSTN2, TRANK1, SYNGAP1, MCTP2, MAML3, LEP, CREB1, PPP1R36, DCC, DPYSL2, PDGFRB, CHEK1, NGEF, KCNIP1, APOL5, PHF8, ADAMTS2, TTLL11, ITIH3, SLC6A3, PKIA, MYH9, CCDC39, ADCK1, DTNB, GRIA3, SHMT1, ZNF530, NCKAP5, GRK5, VIM, CA2, EFNA1, TBC1D1, PLEKHA6, MTMR12, GNPAT, MAOB, TDRP, ABCF1, BMAL1, PLA2G7, SRY, NDUFV1, TPH1, IL9, FBLN5, SPTLC1, PNPLA8, FADS2, ANK3, AP3B1, MPZL1, FAM3D, SYK, CCDC149, RFESD, SLC6A1, PIM3, CDC42EP3, CCDC68, COMT, HRH2, NSMCE2, PTGS2, SPTBN4, PLXNA2, FMO3, VSNL1, TUBB2A, NRP1, GRB10, PRRC2A, APBA2, MAOA, RGS7BP, TBCB, SAMD4A, TEX29, HMGCS1, PPIA, GABRR1, GSTP1, PSD3, IMPA2, NFASC, PLA2G4A, CBX2, AMD1, ADH7, TSPAN18, CPLX2, GLS, MAP1A, MACROD2, NR0B2, CADM3, RGS7, MLN, AUTS2, VWDE, NHERF1, PDZK1, HRH1, PCNA, SCD, NT5C2, FABP3, WIF1, FMR1NB, MTUS1, OTX2, NDUFB11, DGCR6, ARHGEF11, SREBF2, AMY1B, CNR2, PTPRG, IL5, TUBA8, ADAMTS19, BTN2A2, VGLL4, KMO, AADAT, PLA2G4C, ICE1, IL1B, ZDHHC13, HTR1B, TF, PHOX2B, CDC42SE2, NMT1, ITSN2, NTSR1, ZBBX, RETREG2, KCNH2, HTR2C, MAPK14, GABRA2, DPP6, FOSB, SLC5A10, NDUFS1, SLC36A2, MAD1L1, RGS4, EPB41L3, ADRB2, KIF21B, MTPN, IKZF2, RSRC1, BIK, GJA1, CTIF, GLS2, HSPA1A, MAGEC1, MBP, MYT1L, NPAS3, VPS45, PDGFB, GLUL, APOM, STX1A, GUCY1A2, ADCY2, ACTG1, CACNB2, MAPK8IP2, PIP4K2A, ADAMTS6, CABIN1, PHB1, BTG2, MARK1, PARK7, NALCN, PDE4A, NEFM, NFKBID, RGCC, ACSM1, DDX31, GRIA4, EML5, AMBRA1, HABP2, ACE, SH3RF1, FTCD, MYLK4, CR1L, SLC6A9, PCDH11Y, KIF26B, CYP1A2, NR4A1, SLC12A6, BANK1, CSMD2, ST7, CHD4, MAP2, COL26A1, CAPN14, CREM, ABCA7, SSTR2, CLTB, MRM2, CFAP43, PEA15, FGFR2, CLINT1, SPON1, MFAP3, IL3, TENM4, MYLIP, HHAT, ADH5, CACNA1C, CCKBR, GRM5, NOS2, DPYD, SMPD1, SLCO1B3, KIR3DL2, HNMT, DOCK4, RBMS3, TPPP3, MAU2, PLCB4, NRXN2, ARHGAP26, FUCA2, CACNA2D1, MEIS2, MED12, ADAMTS3, ADRB3, INHBE, SCAMP1, TCF15, ALOX12B, RNF135, B9D1, CNP, ZBTB16, ERBB4, MAPK3, PPA2, KMT2A, SLC29A4, ERBB3, MLLT3, GRIN2D, KCNMB2, KCNJ4, PTGDS, CARTPT, RPS6KA2, AMY1A, MMS22L, PICALM, UGT8, ARHGAP18, LRP8, PRLR, KIF2A, GPRIN2, NEDD1, ADRA2A, HOMER1, PPP2R2B, SLC39A3, PRORP, ATXN1, SLC1A5, TAOK2, P2RX7, WWOX, SLC35A5, PSTPIP2, NUBPL, PLCXD3, PITX3, ITGB1, RGS8, UCP2, LEPR, NINJ2, HIBCH, NKAIN2, NLGN1, RPS10, SLC26A7, OR9Q1, FZD3, LMNB2, ARK2C, SV2A, TRPM8, PCMT1, PBRM1, GNA15, NPRL2, PECR, ZNF804A, RBM19, SNRNP70, ZFPM2, MYO1D, SLC25A1, EPB41L2, GNL3, ALDH1A1, SELENBP1, ZFR2, GCKR, ADAM12, SEL1L3, VIP, CMTM6, PSEN1, ANO2, NGF, PVALB, NEUROG1, FHIT, PPIP5K2, DAB1, DOCK10, VAMP2, NAA50, IL18BP, BASP1, EXOSC3, MAPK8, PPP1CB, JAG2, AMT, SYP, ALOX12, SH3PXD2A, PLK4, CHRM4, SLC1A2, HECW2, IL19, PGK1, AOAH, THBS1, ARSG, HRH3, SLCO6A1, PLCB1, SLC5A1, SPA17, SLC18A1, ATXN2, TPM2, SYNE1, RNF17, IL10RA, PTPN13, MET, EXO1, NYNRIN, TMEM245, GPR85, BICD2, TTC9C, HTR3C, CERKL, SCN8A, CYP2D6, ST3GAL1, ARID5B, DUSP10, TBX1, CNTF, HNRNPA3, CBS, EED, RUNX2, RTL1, SLC12A2, AFF2, TIMP4, GABBR2, LAMA1, TLR9, HOMER2, EVL, CPNE2, SNX16, XKR6, TEX101, TOB1, ZFP90, IFNL3, H2AC12, PDYN, ITIH4, PRELID3B, PSAT1, ROR1, WASF3, SLC1A6, PARVG, PPFIA2, GSK3B, GRID1, AKAP1, PPM1F, UGT1A1, IFT54, CHRNA6, NELFCD, SNED1, CCL2, RGS16, ZNF202, ADM, MMP9, OGG1, PEMT, NRCAM, DLD, GCLC, UFD1, MMP16, EGF, CCDC13, SLC17A1, KCTD12, QKI, NTRK3, WSCD2, NPPC, LAMB2, OXCT1, DIXDC1, ASPM, NDUFB9, OXT, CPVL, BDNF, PCSK5, HDAC10, LNX2, PCDHB4, NETO2, AGBL4, FASTKD5, PLA2G4B, AVP, SERPINA3, PITPNM1, RANBP1, IFTAP, ADH1B, ALS2CL, HDAC4, HS3ST5, CWH43, TLR2, WDR4, IL21, PSORS1C1, DRD1, SYNDIG1, LSM1, GRIK2, PIK3C2A, ZNF480, ATF3, ZFYVE28, CTNNAL1, TMEFF2, ADGRA3, LRP1, CRHR1, TENM3, SNAP25, ARHGAP4, NAALADL2, AKR1D1, MDH2, LSAMP, ENOX1, KLHL1, AKT1, PLA2G6, LARS2, GABRA5, HMGA1, TOMM70, CRHR2, SLC17A7, PADI4, AFG2A, MDM2, ADH1A, NGFR, SPTAN1, DENND4B, ESR2, MLC1, SETBP1, SLC1A4, EVI5, FXN, CELSR1, TMTC1, CDC25A, IL1RN, ZKSCAN2, SMARCAD1, RIT2, LRRTM1, ITGA2, CSNK2A1, PPEF2, TNIK, ABAT, PARVA, NTF3, YWHAB, DNAJC9, SAP25, MYCL, VDAC1, NQO1, PRKAB2, KCNA1, AGXT2, PPP3CA, BRD1, NTRK1, GNAS, PIK3CA, CYP26A1, KAT5, ACLY, SYNGR1, TUBB4B, GMPR, ANO5, TOX, GPC1, CLC, CARMIL1, CDC14C, VEGFA, PAK3, PLCL2, WFS1, FLNB, EGR4, SNX19, GRIP1, PPT1, NDEL1, FBXO11, HMX3, TPH2, BLOC1S5, CELF2, KPNA1, SHANK3, GLIS3, FTCDNL1, CCDC60, CD79A, YLPM1, KLK8, ZNF611, CDK5, MMD, HAL, ALDH3A1, GRIN2A, DAOA, PDLIM5, MTAP, GJA4, JUND, DDAH1, STXBP1, TSPAN32, IL2, ADGRL3, NLGN4X, PPP3CC, CACNA1S, ACO2, SLC24A5, PLSCR5, HLA-DQA1, DNMT3B, SNX8, DAG1, MAST4, WWC3, CCDC137, MACF1, TUBA1A, SLC10A4, RHD, GJA8, QPCT, EYA3, NOTCH3, CHCHD6, HLA-E, DCX, KPNA3, PTPRK, MYT1, TNF, MYO18B, GPHN, VPS13C, PGPEP1, LANCL2, GAD1, HTR3E, TSPAN7, DES, BRMS1, CNNM2, EIF5, HLA-C, FHOD3, FSTL5, NRAP, EIF4A2, RAI1, HPGDS

Column: supplementary_table_2_bbaf123.xls-ECZEMA_riskset-GENE
Genes (676): NFATC1, EPB41L3, PMAIP1, HMGB1, STAT4, PGM3, TLR4, CYP2E1, GSTT1, MBTPS2, TGFB3, PKNOX2, SULF1, SLC7A11, TGFB2, TLR6, SDF2L1, CCND3, RNF149, INSR, ABCB1, NOS3, SAP30L, MS4A2, GPX3, ARG2, BIRC3, CXCL8, MMP3, CCNE1, IFNB1, CDC20, HNRNPH1, FOXP3, ODC1, ITGAL, UMPS, KANSL1, IFI6, HLA-B, AKT2, PPM1D, RPS10, LGALS8, PAH, MGMT, LTF, GPX2, BAK1, TP53, IL11, CASP8, ADRB2, CTSL, FGF2, RBM25, CD44, WBP4, SP1, PCCB, JUND, LMNB1, PDE4B, THBS1, DSG1, CD3G, DNAJA1, GOT2, FER, STAT6, ACACA, C5, PLPP3, MMP2, MAPK1, MPO, SMURF1, PHLDA1, SRC, KLF13, S100A3, ALOX5, GC, CCNG1, AKT1, COL6A5, PLTP, GSTO1, TRPM1, CD38, CYCS, TNFSF9, PCDH1, SNCA, UTF1, RGS13, EEF2, CALB1, XBP1, XRCC1, MMP9, STAT2, LCN2, HDAC1, SLC6A19, IFNG, CYP1A2, XIAP, CD4, SOCS3, NFIC, BMI1, BTBD3, SLC11A2, GEM, EED, GPX1, CASP1, CDKN1A, FCER1G, ACTB, RCBTB1, MYC, HLA-F, IFIT2, IL6R, RAC2, ANXA4, IFNAR2, TNF, TH, FERMT1, MT1A, ATF2, HPGD, GSK3B, IGF1, HDAC4, ZFP36, VDR, MCL1, PRNP, FBXL7, MAP4, ARID1B, FABP4, CYP27A1, AP2S1, PAFAH1B1, NBN, SMC4, GDF10, IL1A, PPP3CA, TIMP1, MICA, TSC2, TAGLN, CASP3, NFATC3, SHOC2, NFKB1, NFE2L2, UFD1, CSNK2A1, ANXA1, S100A8, HSPA4, FECH, PTGS2, CASP2, NCF2, IRAK1, GCLC, CDK2, ASS1, GSTA4, IFITM1, AQP3, EIF2B3, ACACB, CCL2, NLRP7, JUN, HIF1A, FASLG, KRT16, TRAF6, TAT, IGFALS, SOD1, TGFBR1, LCK, BIRC5, MCCC2, CASP7, IL2, INSIG1, PER1, HSD17B4, GAPDH, PDGFB, FLG, CD80, CALR, EDAR, COL3A1, SERPINB2, CCT5, IL1R1, CCN1, ALDH1A1, PPARG, BORA, SPRR2B, TYMS, CLU, PAK2, E2F1, CDKN1B, CTLA4, CA14, VEGFA, FN1, LAMC1, BAG3, EPHX1, PSMC2, RAF1, CREB1, CARD14, TNFRSF1A, FMO2, CYP1B1, KLF4, HINT1, ZAP70, TMC8, CCL3, FADS1, FGF1, TPI1, TNFRSF10B, SPAG5, SRD5A3, MAP2K2, NPM1, TBX1, BTG2, NSUN2, NFKBIA, ECI1, CCL4, NTRK2, CYP3A4, PTGDR2, ATF5, SNAI2, KDM4B, EGR2, BCL2, ATP7B, PLAT, EGFR, BSG, PCNA, NR3C1, CYBB, IGFBP3, SLC7A5, HSPA1B, HLA-G, ALAS2, SET, SPRR3, DNASE2, LAMB1, NFKBIB, LBR, COL1A1, PTX3, CD36, MAP2, CCL18, MT1X, MFGE8, HMGCR, NCF1, DOCK8, SLC30A2, LY96, CXCL2, ALB, BMAL1, TNFSF12, PLAUR, TRIM28, OAT, SAR1B, AGPAT3, GSR, CCND1, ZNF750, MT1E, CYP2R1, GCLM, DYNC1H1, CDK6, CCNA2, IL4R, IL12B, SPP1, FGF16, FADS2, ASPRV1, SLC39A11, CYP11A1, TGIF1, GLDC, GP1BB, PLA2G4A, POU2F3, FCER1A, VIM, PTPRC, DKK3, NOD1, ADH1A, PLD1, ZNF235, TXNIP, RELB, RGS17, PARP1, SMARCA2, EIF2AK2, DPP10, HSP90AA1, TNFSF13, DLL1, HRAS, IL23A, CEBPB, IER3, CAMP, RGS2, GSTM2, CHORDC1, CXCL10, LPL, ATF6, SHANK2, RNASE2, AREG, IL18, BTD, IL1RAP, IL31, TFRC, FOS, IFNAR1, POSTN, GRPEL1, WIPF1, CD86, DYM, BGN, BAX, NFATC4, SAT1, IL1B, KRT18, EDN1, G6PD, ATR, PPARA, IL27, PPM1B, LMO2, MAFF, CCL11, CTNNB1, MKI67, CCNB1, S100A9, CDH1, MARCKS, NBL1, FLG2, GNA11, CD40, SOCS2, TLR9, SLCO2A1, GJA1, PF4, KLF6, CXCL1, CTTN, PTPN22, ATF3, HSPE1, HAVCR2, PLSCR1, CRP, TGFA, SHARPIN, IL2RA, CXCR4, ABCG2, CCL5, MAD2L1, PDIA6, MDM2, ABCC1, PTGES, NFIB, IL3, CYP17A1, PHF11, BAD, UNC5B, HIRA, ANKRD11, SETDB2, IL5RA, P2RX4, PCOLCE, FKBP5, RGS1, IL33, HSPD1, COL1A2, AURKA, SOX18, MUC15, ACHE, FAS, DKK1, PMEPA1, HLA-DRB1, IL12A, CD63, ERCC1, TLR1, POR, BHLHE40, TFDP1, DHCR24, LHB, LTBP1, DDIT3, ITGB2, CDKN1C, SLC16A1, SOD2, KITLG, ID2, CD9, ARVCF, RNASE3, CYP1A1, CDKN2A, PDE4D, NOS2, PHLDB1, RBPJ, BDNF, HDAC2, MAPK3, PLAU, CDKN2B, TNC, JUNB, CNN1, RRM2B, IRAK2, TXNRD1, PCCA, DEFB1, SPHK1, COMT, PPP2R3A, SERPINE1, FASN, CDC25B, CAT, XDH, CSF1, ALOX12, NCF4, E2F6, TUBB, TMC6, CCL17, RTEL1, IDH1, TERT, NGF, APP, RO60, DCP2, EIF4E, CDC25A, MT2A, BHMT, CASR, CCL22, TJP3, NR4A1, KLK7, IGFBP7, HLA-DQB1, CLDN4, STX3, CMA1, IL12RB1, IRF2, NPSR1, LCP1, LIG4, CYBA, KIF20A, DFFA, CSF2, TGFB1, NOX4, AHCY, IL4, GADD45A, DHCR7, PDIA3, CREM, SBDS, UBE2C, BRCA1, BCL2L1, MUC1, ITPR1, ACAA1, WAS, RHOB, ATP2A2, EGR1, IL13, ADM, IL22, ACADVL, RBCK1, DNAJB9, CLEC7A, CCR5, CXCL12, TNFRSF8, SUOX, MAPK8, PMF1, GTPBP4, ALDH2, IDI1, BGLAP, VAT1, IL7, TP63, SLC3A2, BNIP3, HSPA9, RBM17, FBXO3, OVOL1, TRHDE, KRT1, IL17A, F3, TNFAIP3, GDF15, CYP2D6, NOLC1, EDA, CYP27B1, UBE3B, ECH1, EDARADD, HSPA5, ELOVL5, DPYD, PKM, MBP, ZEB1, MMP13, BCL2A1, ITGAV, ICAM1, DLK1, SQSTM1, CKS2, MAPK9, TNFSF13B, CCL20, HERPUD1, KRT9, NQO1, IL1RN, GATA5, IL7R, IRF7, STAT3, USP18, RBM8A, RELA, CITED2, IRF3, SFTPC, PROC, PTEN, RB1, GADD45B, H2AX, TNFRSF10A, TOP2A, DHFR, FOSB, CDK1, IL10, DCXR, TLR2, IL6, CD59, ABCC2, GATA3, ERBB2, GSTP1, CCNB2, NAMPT, HSPB1, IL12RB2, RUNX2, CTH, TSLP, CASP9, HSPA1A, TOP2B, APOE, GSTM1, IFRD1, MTHFR, SIAH2, KRAS, HMOX1, VCAM1, CCL1, HSPA8, KIF3A, ACTL9, IGFBP5, DUSP1, SPINK5, PIGA, TAP1, ITK, HLA-DQA1, CLCN3, CD14, IGF1R, IL5, XRCC5, XPC, DDB2, DNAJC3, ORMDL3, CALM1, NOD2, GBE1, IL1R2, KPNA2, DENND2C
